Paper: PMC8271929
Source: Rummagene, which extracts columns of genes from supplementary tables. Genes are given as human symbols even where the study used another organism, and not in the table's order.

Column: molecules-26-03952.nxml--The_Classification_of_HDACs_and_Their_Selective_Inhibitors
Caption: genes, which are divided into several classes based on sequence homology and cofactor requirements. **Table 1**  The 18 types of HDAC and 6 selective HDAC inhibitorsZinc-dependentHDAC2HDAC3HDAC8Class IIaHDAC5HDAC7HDAC9Class IIbHDAC10Class IVDAD-dependent
Genes (7): HDAC10, HDAC2, HDAC3, HDAC5, HDAC7, HDAC8, HDAC9
